Paper: PMC11963954
Gene lists read by software from the paper's tables and supplementary files (Rummagene). Names were converted to human gene symbols, whatever the organism studied; row order is not kept.

Column: JAH3-13-e032409-s001.pdf-39-Unnamed_0; JAH3-13-e032409-s001.pdf-40-Unnamed_1
Genes (9): APOA5, APOB, APOC3, CETP, HMGCR, LPL, NPC1L1, PCSK9, PPARA
